Paper: PMC7385432
Gene lists read by software from the paper's tables and supplementary files (Rummagene). Names were converted to human gene symbols, whatever the organism studied; row order is not kept.

Column: aaz7835_Data_S4.xlsx-Sheet1-Unnamed_23
Caption: aaz7835_Data_S4.xlsx
Genes (7): ABO, AMY2B, CD163L1, FUT6, LPA, NRXN2, UGT1A1

Column: aaz7835_Data_S4.xlsx-Sheet1-Unnamed_24
Caption: aaz7835_Data_S4.xlsx
Genes (7): ABO, AMY2B, CD163L1, FUT6, LPA, NRXN2, PLG

Column: aaz7835.nxml--Gene_symbol
Caption: not present on the commonly used Illumina Omni 2.5 human SNP chip (Fig. 3, **Table 1**)  List of traits with index variants located in previously reported loci.Highlighted rows indicate unreported variants with higher significance values, located in the same linkage disequilibrium block with reported variantsFUT3UGT1A6CD163L1LPASLC22A12ABOZPR1PLG
Genes (8): ABO, CD163L1, FUT3, LPA, PLG, SLC22A12, UGT1A6, ZPR1
